Paper: PMC9357191 (part 14 of 28)
Source: Rummagene, which extracts columns of genes from supplementary tables. Genes are given as human symbols even where the study used another organism, and not in the table's order.

Column: cir-22-0040_supplementary_tables_s1-s7_suppst1-7.xlsx-Supplementary_Table_S3-Unnamed_94
Caption: Click here for additional data file
Genes (508): SDC1, SLC39A4, EBAG9, JUND, STEAP1, LMNA, ABCF1, MTDH, KNTC1, PEX5, ZMAT2, AMN1, SNX10, CDKN2AIP, JOSD2, RRAGC, RPL18A, ING1, LIPA, KLHL24, ID3, H4C13, ENTPD1, SCN5A, DIPK1A, STK10, MRPS9, BTRC, KLHL18, SQLE, SNAP29, RAD54L, TRIB2, CHUK, SMS, RIF1, BTAF1, CCL4, NXT1, PDLIM7, STARD13, MRPL54, BFSP1, NHSL2, TREML2, RBP3, CNNM4, NCAPD2, NME6, TP53INP1, FRAS1, AR, GRAP2, CHEK1, LRRC20, RNASET2, SLC43A2, ETFB, AMPD3, MAP1LC3B, RNASEH2C, STARD3, JPT1, LITAF, HLA-DOA, TEK, NAPSA, MMGT1, ODR4, PRKD3, RPS19, DOCK7, CCT6A, SUPV3L1, MFN1, TRAT1, HLA-DQB1, NAB1, CHPF2, NT5DC1, CAND1, MRPS2, ZFYVE16, TFPI, SYP, STX1A, STAP1, GEMIN6, FAP, ZUP1, TVP23B, TMEM184A, GTF2B, DPP4, GALNT12, EIF4E, LAIR1, ALAS1, TBX19, MTO1, MTMR11, MYCBPAP, GPR155, SERPINB1, TNNI1, FHIP1B, CC2D1B, TSR2, TAX1BP3, LAMA5, RABGAP1, TNFSF11, DHRS13, COX17, ETV3, MICAL3, KBTBD2, BAZ2B, CYP51A1, C1D, PRSS2, HELQ, RHOG, DENND2B, PPM1F, SATB1, GPD1, IL19, RTP4, TMEM131, NDUFS3, LAMB3, MRPL3, PTPN3, ANKLE2, ITGA8, DAGLB, FKBP4, GAS6, SIRT2, SGTB, GNRH1, MED20, RASGRP2, UFSP2, SESN1, CTLA4, PMPCB, POU4F1, NCK2, ABCB1, CCR7, CTSS, KLF3, NDRG2, TLR4, DUSP11, LARP1, GSDMD, MBNL3, PKD2, KCTD5, RNF6, LTC4S, ASPM, LIF, UGGT1, THAP11, APBA1, NPFF, PDE10A, SRGN, CANT1, SDF2L1, TENT5C, ZNF24, CSAD, NADK, CCDC61, GXYLT2, CARMIL1, CDK12, ISG20, NRGN, CSDC2, CAMK4, GPX2, PPIC, EPB41L5, CTSZ, ITM2C, MYH1, MYBL1, EPHB2, BTF3, DOK2, RNASE4, GNAQ, TNFRSF4, AGAP1, FAM234B, RPL17, ZNF101, IDH3G, ZNF552, CCDC28B, USP11, CNPY4, DDX1, FMO2, STK17B, CXCL2, CD209, SARAF, ZNF516, KIF7, TMEM243, VMA21, MTR, PROCR, ACSS1, RNF144A, COQ8A, TRIM44, YTHDF2, G2E3, RUNDC3A, OGFOD1, TCF4, AAAS, RAD17, HRH4, DNASE1L2, NDST3, SLC2A1, GPRIN3, FSD2, STOM, ZNF281, HDAC1, TSPAN3, CD84, CASP4, PPM1H, ACER3, DAG1, USF1, NEDD4, NAMPT, CD160, MIF4GD, LACC1, PIAS1, ADA, SGSH, ZNF189, WEE1, DNAJB4, PAX1, BRI3BP, NFAT5, BMF, TMEM63A, CALCOCO2, NANOS2, TAF9, CDH10, LDLRAP1, METTL27, SNIP1, USP48, MFAP2, NFKB2, LSS, S100Z, ATG13, SPINK1, BCO2, DLK2, RCN1, CCAR1, NKG7, CAB39L, AGFG2, ACAT2, GZMK, SIRT6, RNF2, MEP1B, SCYL3, PRELID1, NR4A3, COG1, GNB4, EML5, DYNLL2, RBM15, SEC24B, PCNA, ZNF384, TMEM204, GMFG, TOP2B, SLC51B, PLAC8, ADAMTS4, LAT2, SMAD1, HADHB, ARHGDIB, DOLPP1, FAM120C, NABP1, CPEB4, SPEF2, MICOS10, AKAP17A, MPP1, SRA1, ABHD14A, IFIT2, HIBCH, RNF103, SAMD9, DERL3, KCTD14, FASTKD3, TRIM22, FCMR, GOLGA2, ESCO2, KIFAP3, LRRC57, SNRNP70, RGS9, AICDA, ZDHHC15, PITX2, KARS1, DVL1, GNAI2, ZNF512, NOP2, OAS2, PRADC1, EVI2B, RANBP9, FBXL12, STARD4, AZI2, PEBP1, ILK, SERPINI1, PISD, ALPK2, GSTM1, TCF7, KIF2C, TEP1, DTNB, GPHN, ST6GAL1, CHODL, CMIP, PLEKHA5, NR2C1, NRP1, GDF5, DGAT2L6, ASIC1, SELENOW, CYP17A1, RFC2, ZNF721, RGS16, SCG2, TNFSF13, CYP19A1, KIF26B, PLXNC1, TNIP1, CDCA7L, GAB2, MCOLN2, COL13A1, SNX18, EPCAM, CHAF1A, KRT1, CPD, SLC12A2, NDUFA12, BCAS1, TXNDC5, IL7R, TREX1, FASTKD4, DCAF12, ATP5MF, KLF7, PRF1, MAGED1, CCDC88C, PCBD1, CBX1, ZFR, DCUN1D1, CERK, FOXA1, MAP2K6, TICRR, ASL, H2BC5, PPP1R3D, CASP1, MUC16, DNAJB9, MST1, PLCB1, TFF2, KPNA5, RFFL, MYB, H3C4, RPS4Y1, OLFM4, TBL1XR1, RGS2, TOX3, RC3H2, SMG6, CCR9, RRAD, PLA2G15, SEPHS2, OAS1, SNRPN, EZH2, CPLX2, DYNLT1, RPL37, PCED1A, TAMM41, IKZF4, PHAF1, TPCN2, POLE2, MSTN, ECHDC1, NDUFV2, CLTA, POU4F3, RNF182, KLHL42, GAL, PIK3C2B, AQP10, ARHGEF40, ACSL3, S100A4, MRPL18, SLC4A5, NFX1, PFKP, HMGA2, ABCB9, IFT22, GLO1, RPS27A, GNA13, GZMA, LAPTM4B, NDUFA8, BCL7B, NAP1L4, MTHFD2, SPC24, SPECC1, MSL2, TLX3, DENND5A, XCL1, MGAT4A, MCM8, ACAP1, SPN, TREM2, CHCHD10, TMEM50B, INPP1, MBTPS1, RTN4R, TRAPPC1, EEF2K, FCGR1A, IFT172, S100A10, SNX3, MAX, FZD2, TM9SF3, PPARGC1A, ASIC5, AKAP7, KRTAP17-1, ACTB, MAP3K4, STAG1

Column: cir-22-0040_supplementary_tables_s1-s7_suppst1-7.xlsx-Supplementary_Table_S3-Unnamed_95
Caption: Click here for additional data file
Genes (509): ADCY7, SELPLG, GCA, RAMP3, KBTBD4, SEC24A, SLC15A3, PLPBP, PDE1B, PAF1, RPL18A, NME3, CCR4, TPMT, DBNDD2, SLX9, COPS3, C21orf91, PLPP4, TMEM164, PBDC1, WDR74, SLC45A4, PRF1, WDR76, PCBP4, ASAH1, COX7A2L, CST8, OLA1, SETDB1, PPIL3, POLR3E, NMT1, VIM, PLCD1, CHAMP1, IL6ST, SERTAD2, VSX2, C1QTNF1, MMD, TWF1, MSC, ZNF608, RAN, FCGR3A, ZMYM3, NFAM1, AEBP1, ADI1, ZSCAN12, IARS1, PI4KB, LIN54, DOCK3, PLEKHF1, MS4A7, DCLRE1A, POU2F2, TPM3, HGF, AP3S1, SKI, NMT2, PIK3C2A, ST6GAL2, TRPV2, CPPED1, SWAP70, SLC30A9, LHFPL2, BAG2, RABL6, AQP9, PLXNC1, CCL19, WASHC1, SEC11C, GRHL2, ADM, LGALS9C, DERL2, TCEANC, SOCS2, SYN1, TMEM213, TPD52, TLR7, ATAD2B, HLA-DOA, THADA, KIT, KYNU, CDCA7L, E2F7, EIF2B4, ARFGAP3, PYGB, NRTN, ERN1, ERP29, ITGB7, IKBKG, EIF3B, PMCH, ACOT13, CRLF3, SLC22A12, ARFGEF1, NUP210L, USP3, ATP13A3, PARK7, LY96, INPP5F, SNAP91, ZKSCAN1, AUH, MATK, HIRIP3, APOBEC1, SH2B3, PSME1, PGAP1, APPL2, CENPP, NSD3, IAPP, RPS3, MELK, BICD1, PRKCH, INCA1, SUPT3H, LONRF2, DHX29, PPIB, ZFP36L2, DUSP6, ADAMDEC1, TLCD3A, LEPROT, PTGES, CTSS, CXCL11, SLC47A1, CPEB2, KLRC3, TICRR, ECHS1, MND1, CD55, ICAM1, BLOC1S1, SNN, HBEGF, GCNT3, PIEZO2, PSIP1, GALNT14, PPIH, ANAPC5, ST3GAL4, GUCD1, PHF19, GEMIN5, TCF7, OS9, XRCC1, BMP2K, FOXI1, XRCC5, PLSCR1, LRRC3B, PCYT1B, ARID5B, IRF4, MTCL3, RPL27, SLC25A38, IL2RA, SOAT1, HLA-DMA, SLC44A1, MSH2, NPC1L1, MAN1B1, MYCBP2, MARCKSL1, PPM1H, SDC3, ESAM, LETM2, SMAP1, NHLRC2, VAPA, DIPK1A, KIF20B, PLPPR1, CHCHD7, AUTS2, SYK, ANKRD49, EXOC5, ETV6, PRPF38A, GIGYF2, NPAT, DDIT4, KLRK1, IL2RG, PABPC1L, IFITM3, KPNA6, RAB43, TAF1D, SNTB1, PTGER2, RRM2B, TREML2, RLF, TDRD7, IFT43, SERF1A, GIMAP5, EPAS1, CLK3, DNAAF2, TIMM10B, ARIH2, SSPN, LAPTM4B, FBP2, GLCE, PPP2R5A, JAZF1, RWDD4, JAK2, RMDN2, PACRG, NOTCH4, NCF4, CCNF, RNH1, PHPT1, BATF, SFXN3, TTC39B, ASB2, FARS2, GASK1B, LIMCH1, PRPSAP2, SPEG, RFC4, FBXO31, ASPRV1, PRICKLE1, CHTF8, TRAP1, TRAF1, ARL4C, SLC16A7, ARHGAP20, WASL, HDHD2, UBASH3B, HSD17B12, PCCB, RRAGB, SPPL2B, CCS, SRP14, MYO1F, LY86, CDH26, NBN, CSF1, TUBB4B, ARAP2, POLDIP2, CYB561D2, SESN1, FOXO3, CFAP206, SELL, LIN37, GSPT2, VDAC3, PLP2, ZNF394, GNL2, CAPRIN2, ST8SIA1, IL10, PIP4K2C, ADCY10, DYNLT1, RNASEH2B, BCL3, TMEM179B, NCOR2, CHST11, MVP, PIMREG, MYSM1, KLF3, MAU2, CFL2, NIFK, ABLIM1, TMEM97, HAUS5, PGM2, KCNMB2, GEM, TSPO2, DAZAP2, KLF7, NOMO1, CYP1B1, MCCC2, SEMA4B, PHRF1, ANXA2, MTMR2, EXOSC4, CD14, NAT9, LAPTM5, CHST12, SPG7, CCL26, ANKRD10, MAP4K3, PDE4A, CA7, ORC2, CSNK1G2, TDRD9, ARRDC3, ERCC3, AGR3, FARP2, IGBP1, FAM53B, CDC45, ECM1, TMBIM1, SAMD9L, NDRG3, SFMBT2, TMCO5A, CEMIP2, C9orf152, ITPR1, LRRC61, HDLBP, MXI1, CRIPTO, CD3G, TCF19, SERPINE1, FLNB, TOP1, GPX1, MTMR14, GAPVD1, ATF6, NEURL4, CREG1, MCRIP2, USP45, SETDB2, FAM120B, TNPO3, ABI3, PEX13, GMPPB, APCS, RNF133, KIF2C, ACYP2, TMEM33, POLR2A, GABRR3, NRG3, GPC5, FRMPD1, FAM53A, TLR2, NPTN, UNC119, ZFP28, AURKB, CLOCK, SUSD3, EEIG1, SLC38A1, TMSB4X, THY1, GCH1, SHQ1, TMEM258, ATP6V1G1, RNF113A, FABP4, THUMPD1, CADPS2, AASS, CNR1, SLC25A29, CHORDC1, ARL6, EPHA6, SLC39A8, PUS1, TXN, USP11, APEX1, ENO3, XPNPEP3, ATP6V1A, CPS1, BUD23, PAG1, SLC46A3, TSPAN13, PISD, IBSP, PTS, AP1G1, MYOZ2, JKAMP, CAPG, KCNMB4, FN1, CTPS1, GPN1, PLCL1, PLAGL1, HAX1, FUT8, POMP, NEO1, EPOP, TLR5, MKNK1, MED13, TRAPPC14, ANLN, CENPM, GP2, SLC1A2, SMPD1, SNX30, PPP3CC, PDP1, TCEAL9, USP7, RSAD2, GDPD5, HSD17B7, PELI1, CCNE1, PLBD1, CDC25C, RYR1, TENT4B, ACLY, PNPLA2, CCDC121, SLC43A3, PLEKHA5, HADH, YWHAG, TMEM245, FURIN, GPHN, VPS50, KATNAL1, PPP1CA, FAM117B, UQCR11, CUL7, KGD4, PPARGC1B, CD5L, IRF8, IGSF21, FAM241A, RECK, SLC35E3, PTP4A2, MCPH1, DBR1, CCND3, COLEC12, STX11, GLI3, MAML1, NCDN, TMEM92, CKAP2, UBXN2B, SLC18A1, CNN3, PPA1

Column: cir-22-0040_supplementary_tables_s1-s7_suppst1-7.xlsx-Supplementary_Table_S3-Unnamed_96
Caption: Click here for additional data file
Genes (507): LRRC66, IFITM2, FKBP3, SYT1, GP1BB, FCRLA, EIF3L, RPLP0, TLE3, KRT8, ANKRD10, PIK3CA, TNFAIP1, DNAJC7, NCLN, LRRC36, ATP2A1, MRPS22, ZFPM1, SLC28A2, SLC35E2B, RCC2, MAB21L3, ZNF862, QPCTL, ESPL1, DOK1, SEC61B, CELA1, CLIC4, MTCL3, QNG1, ZNHIT6, FADD, DLG4, MRPS6, DAP3, SPACA4, ZBTB44, TACC1, CKAP5, MYL4, CXCL13, TBC1D1, IFT57, CERT1, ITPA, SLC35D2, SLC25A17, QSOX2, ASB5, FNDC8, PATL1, RORA, CLEC4D, ECT2, CALM3, UBR2, NCALD, CCDC91, SUB1, PLSCR1, PSRC1, IARS2, COMT, S100A12, MFNG, BEX3, CD3E, UCK2, CLINT1, MAPK8IP3, SLC44A3, VPS13B, WDR90, PCCB, CHD9, VPS37B, EIF6, KDM2A, MIS18A, CCR5, SGK3, SVIL, KIF23, ASF1B, ATP6V1E1, KRT27, TSC22D4, ALDOA, BANK1, LGI4, MBTPS2, NRARP, ANAPC5, PRDM1, MELK, CD84, SLC6A12, VAMP7, DAG1, COL4A1, TRMT11, THTPA, CCND3, RAPH1, CAPN5, FRG1, SRPK1, CDK5R1, HNRNPAB, NVL, BTG2, SET, RGL2, CEP55, PKNOX1, GALNT11, TGM5, LUC7L, MYLIP, IGSF6, MYO7A, CDHR3, COX7B, AHCYL1, ARL4C, AMH, MGLL, WSB2, GSTM1, TUFT1, HNRNPLL, PPP1R10, SMPD1, RNASEH2B, SLC14A1, PIK3C2B, KPNA2, USP21, RRAGC, SNAI3, MRPL28, SPMIP8, NADK, POLD1, GNPDA2, CLEC4A, POU4F1, CTSV, ARHGEF3, GPD2, P2RY10, IGFBP6, ZBTB42, CENPA, ANXA3, TBL1X, MSRB2, KCNJ4, ZNF835, HYPK, BCAS2, TTLL7, ACTR6, ARF6, AP3M2, TRO, SLC39A8, ACAT2, MED12, NUBP1, GAA, PRELID2, XPO7, FAH, PSMB8, GUCD1, KRR1, WDR97, BSX, ETFRF1, ITGA5, GMIP, TNFAIP8, SAMHD1, GYG1, FCSK, LITAF, SUPV3L1, KHDRBS1, MAGOHB, BZW2, MGST1, CYBB, MAPK4, IFIT2, ZNF717, OXNAD1, CENPK, ERICH6, ANKRD55, CPD, RGS10, SPMIP4, CRYGS, MYO1B, PHLPP1, ERG, PPP2R1B, TTYH3, GGT1, AAAS, CDK8, FRMD1, RNFT1, DDT, IL4I1, TARS1, GCLM, RNASET2, MS4A18, ST6GALNAC1, ADK, ULK3, FIRRM, USP1, SLAMF1, NIT2, BANP, STIM1, FAM170A, NSUN4, EREG, FABP9, SRXN1, TIPE1, ADAMTS6, ABCG1, BOD1L1, TP63, MRPS10, NSF, KLHL8, TREML4, CNOT2, DNPH1, ASPM, UFM1, MPND, SRGN, RNF167, ETNK1, TRIM45, SLC2A3, DENR, UVSSA, TNFSF13B, MRC2, TAX1BP1, RSRP1, GOLT1B, PTGR1, NDFIP2, SLC49A4, LCK, RPGR, ATOSA, CD79B, RAMP3, ARL2, IMPACT, GLCE, PRRG4, WDR75, B4GALT3, ZNF404, TWF2, MICALL2, HK3, SPIB, ZC3H3, ZNF562, EIF3F, CYP3A43, ANKZF1, RBMS2, MAX, PSMD6, SECTM1, RUNX1, FICD, NUP210, MSANTD3, OR11H1, TLR2, MMP25, GJC3, TIPARP, NRM, SPR, SCN9A, HLA-DRB1, ATP9A, HMG20A, P2RY13, DELE1, P2RY12, IL18, OOEP, MEGF11, NUDT7, FNBP1, IL1R1, CASP4, HDAC11, COX7A1, SLC24A3, DENND2D, DNAJC17, PHF1, SPICE1, GPR174, SKI, VDAC2, RIGI, RASEF, DCTN5, IL6ST, TSHZ3, SIGLEC9, PAGR1, DNAI4, TESC, HYOU1, DEDD2, TSPO, LGALS1, SERPINE1, LPAR6, TET3, KCTD17, ITPKB, SASS6, CDC45, TLR6, CLCN1, YES1, CCR7, PSMD7, CASP14, IKBKG, FTH1, AGTRAP, ZNF213, MSI1, TPD52L1, CYTH4, NEUROG3, HYLS1, ASTE1, PPA1, IL7R, KLF4, DHODH, THBS3, KLHL36, PRAG1, ZFP14, IGFBP5, HERC6, SRD5A1, ANXA7, CHST12, BTG3, SH3PXD2A, TDRD3, ADGRG5, SYF2, CRACD, KLHDC9, TMPO, ATP5PO, DDB1, PC, IRF9, SOD2, TRH, SF3A1, KCTD12, CDKN2D, SCN8A, TRIM24, ARMC1, SPNS3, FAABTP, TMEM176B, TRAPPC1, AASDHPPT, FAM110B, NAMPT, GAPVD1, IFIT1, IQCF5, SLC9A9, MRNIP, OXCT1, FLII, EMP1, ABI3, ALAD, PAX9, PEX19, COMMD3, EAF1, METTL9, PVR, CYTH1, UQCC6, NEK9, UHRF1, LSM7, TMEM131L, CAPN10, BCAR3, POLR3E, YJU2, CETN3, PRPF31, RAD54B, NT5M, HCST, STAU2, IFT70A, GZMB, ELOA, PON2, CAPN7, GIMAP7, LTAP1, ZNF232, PPP2CB, EPAS1, POU2AF1, ARSG, BASP1, FCER1A, GASK1B, PCYOX1, REM2, HSD17B6, UBFD1, CANX, ARFRP1, HSD3B7, LAMP3, ITK, SPA17, KLRD1, CUTC, PSMD8, TOMM70, PHTF2, DNAJA3, FUNDC1, SLCO3A1, PSME2, PHF23, SZT2, TSEN54, WDR43, CCDC196, ABL1, CHST11, NFIL3, DUSP22, RASGRP2, MED21, C1RL, HSDL2, DUOXA1, CPSF3, WDR89, FCMR, ADRB2, CDC42EP3, ALG3, HEG1, MICALL1, RAB6B, PIEZO1, LURAP1L, ACSS2, HAO2, KRT18, ZNF281, CCL4, PLA2G10, KCNMB4, SRI, NUDCD2, SESN2, YPEL1, CWH43, RPS6KA2, LIMA1, DNMBP

Column: cir-22-0040_supplementary_tables_s1-s7_suppst1-7.xlsx-Supplementary_Table_S3-Unnamed_97
Caption: Click here for additional data file
Genes (498): SMC1A, LARGE1, IL12RB2, NOTCH3, CLDN20, FBXL2, CCR8, RGS7, FZD4, MACO1, EMP1, SMYD3, EIF2B3, MCAT, KLF7, CABP5, RHBDL3, CD46, METRNL, SIGLEC6, LONRF1, MCCC1, PNPO, LAMTOR5, BRD7, ILF2, RNPEP, NFE2L3, CCDC42, NEU1, HFE, ATP1B3, RORA, SUSD2, ICAM1, SF1, EVI5, STYX, PADI3, TNFSF11, RCOR1, SH3GL3, DUSP12, RBL2, JRK, OPN3, CTDSP2, PCDHGA11, CXXC5, TMOD2, KPNA2, TLCD3A, MFAP3, AQP9, DENND2C, CD3D, GPSM3, PHAX, RORC, ZBTB20, ST6GALNAC4, NEK6, TSPAN32, ROR1, PDLIM2, SMAP1, IVNS1ABP, JADE2, NAA15, IARS2, ANXA1, PLAUR, CEACAM19, NRP1, CCDC7, RNF220, GOSR1, YAF2, PLIN2, EPSTI1, PUF60, FMO2, DDX54, ARL4A, FKTN, FAM111A, PXYLP1, RPAP2, RALGPS2, PTPN12, FCGR2B, LRR1, IL10, HSPA5, PMVK, BRD3, SFTPB, PRKD2, GPHN, TNFSF8, CYP17A1, SLC35G1, GDAP2, NAA40, TOB1, SLC30A9, TSPAN31, SLBP, PLCD3, SAPCD2, INPP4B, GCNT2, TEDC1, TMOD1, MBTPS1, ADORA2B, SPINDOC, EXOSC5, MAST3, VKORC1, GGA1, CD300A, TET1, ESS2, DOCK7, ARHGAP9, FGF9, ATF6, HACD3, S100A8, ATPAF2, TMEM45A, ADPRM, CCNL2, TAPBPL, TIMM22, NPRL3, DENND1C, PRAC2, B4GALT5, MRPL52, ZNF22, ADA, ALDH18A1, SPAG5, KBTBD8, GINS2, ZNF768, IFITM3, RAMP3, TRAF7, MSC, ACAT1, SLC16A10, TCHP, GM2A, BATF3, S100A5, USP46, VPS41, ZCCHC7, FAM43A, SPACA1, LAGE3, CD1A, FBXO7, DPP6, RPS27, NECAP1, NFIX, TMEM39B, SORBS3, MRTO4, FMO5, PCP4, CYP11A1, LY86, PIEZO1, CHRNB2, RBM48, ELOVL6, NR4A3, CXCR3, YWHAB, PALM2AKAP2, USP7, GPR155, MYBL2, SLC39A1, HM13, MRNIP, ICAM2, TMEM268, PBK, RSPO4, AVPR1B, CFAP57, CYSTM1, IL4R, CCDC82, CD247, MAP3K1, HCN1, LSP1, PCCB, CMC1, SELENOT, EFS, CAVIN1, NAMPT, ZNF446, CALHM6, LZIC, PKP3, NSMCE1, INTS13, CEP15, SFXN4, REL, PKNOX1, RRM1, SETDB2, PPIP5K1, HOOK1, DEFA6, NIPAL1, TAOK3, SUGCT, SNTG2, ANXA2, KREMEN1, SLC41A1, TULP3, SRSF6, DIS3, ACVR1, GLP1R, NEDD1, ITPA, AMIGO2, CCN5, ACSL1, TWSG1, ORMDL3, CPNE1, SNAI2, RPLP0, JCAD, ANTXR2, ACAA1, RRP12, ATP6V0A2, TUBB6, USP32, GUCA1A, GRAMD1A, AEBP1, CRIP3, NFIL3, PLCG1, SKIC3, PRDM4, ZNF780B, CWC22, ATP5F1B, POLR3D, PFKFB4, NFKB1, SPATA13, CSNK2A1, PTGS1, EPHX2, ZC4H2, CHPT1, ARFGAP3, RGPD6, USP2, KCNE5, IKZF4, ECI1, RGS14, CD93, DNASE1L3, TBC1D19, SELENOP, TNFRSF1A, PRF1, THOC7, MPPE1, KCNAB2, GPI, TMEM185B, GRN, PTPRJ, UBTD1, RRP1B, MTRES1, NCOA5, GALNT6, PITPNM1, RETREG1, MBD3L2, S100A3, POLR2F, TCEAL4, POLE, OTUD6B, GLI3, PALMD, FCHO2, KLHL23, FXN, FLNB, PITRM1, CAAP1, PIK3R2, PPP4R1, PSPH, KLRK1, NUDT16L1, NXN, RIPK1, CISD1, CACNA1A, KRI1, FASTKD4, METTL1, LAIR1, CUTA, CHSY1, SIX1, EVI2A, KLHL3, S100A10, GSTK1, SLC30A5, PRMT5, ATOSA, MOB3B, LRFN5, TLE2, HENMT1, PPIF, UQCC2, IL17RA, IMPA2, SREK1, CADM1, FYN, DGKG, ZSWIM8, NPEPL1, NFKBIZ, PAIP2, PAX7, PRXL2A, TBCCD1, MAF, PON2, SIPA1L2, LIPK, FAM171A2, IFI44, PEG10, MCUB, SPC24, CDON, CIMIP4, ADM, BIRC5, GTPBP4, STK4, MSL2, SRP14, CAPG, PLCXD1, ALDH7A1, GBP6, UBA7, RPS6KA4, ATP10A, ERRFI1, RAI1, RFLNB, DDIT4, CHRNA7, GMPS, ANKLE1, ADAM19, STAT5A, IL13RA1, RABAC1, PLEKHA3, SIRT1, PRIM2, HNRNPLL, NLRC5, WWOX, DAD1, PPP4R3B, TIGAR, SP6, STAB1, PLA2G10, TCP1, PLSCR1, MAP3K7, COX17, PKD2, NCBP3, SLC40A1, MUC5AC, GJA10, LANCL2, SCGB2A2, RPL12, MTNAP1, PDE4D, GPR18, SLCO2B1, UGT2B10, RPS19, SNX27, CD9, ANOS1, UGGT1, SQSTM1, MYH10, CCND2, GATM, PLEKHO1, RAP1B, MGST2, EIF4G1, CWH43, NOP14, DUSP3, ADRA2C, PRKAR2B, ASB12, PSMD1, RASGRP3, BRWD3, ATP5F1A, NDRG4, CCR7, KLHL27, VCL, BCL2L11, TOX, IGFBP1, HMX1, TXNDC17, COMT, TSPAN2, NRIP1, NUDT2, ERMN, KLHL32, MLLT11, CIPC, CCL5, SH2D1A, CST7, USPL1, N4BP2, FBL, NDUFS3, MEGF9, TMEM41B, CERK, SF3A2, CLCN5, SFXN3, SCG5, NOD1, OTULIN, IL10RA, TTPAL, CCR10, ZNF664, TADA3, ECHDC2, RNF19B, MCOLN3, KRTAP7-1, PWP1, PEX11B, TMEM175, TMEM71, TIGIT, PKIG, TAGLN2, EXTL3, ACADL, ZNF532, AP3S1, NDE1

Column: cir-22-0040_supplementary_tables_s1-s7_suppst1-7.xlsx-Supplementary_Table_S3-Unnamed_98
Caption: Click here for additional data file
Genes (508): OTUD4, TUSC1, IFI44L, STAB1, FANCA, SLC35E3, CDC14A, PSMB10, ITGBL1, GZMA, SCGB2A1, GRAMD1B, UNC13C, SKIC2, PLEK2, AKAP13, ATP1A3, LAMP3, FNDC3A, CLIC1, LCLAT1, NSMCE1, LEF1, NKIRAS1, H1-7, PXYLP1, DOK2, AJAP1, PDGFRA, ETFB, VDAC2, CIT, CYRIA, ALLC, JARID2, FCHO2, TMEM158, EXO1, PFKFB3, ABCA7, CALHM6, MAP4K3, INPP1, ECHDC2, SLC25A46, SSBP3, WDR37, SLC31A2, CDK1, DDC, CSTF1, ZNF703, PCMTD2, AARS1, SVIP, SEC16B, ANLN, NIP7, METTL2B, ADPRM, LACTB, ARPC5, TUBA4A, SMAD1, ABTB3, ACRV1, CNNM3, PLEKHA2, OTULINL, SNRPC, ACAD9, ARHGEF4, GABPA, RUNX3, ARFRP1, SCAF11, GNL3, MAP4K4, S100A13, MTLN, RAD9A, HNRNPA1, TCF3, HMGCR, TTC7A, RPL12, MKLN1, PTP4A1, ATP2A3, ANAPC15, KDM7A, NUCKS1, INPP5K, ADRB2, LEFTY1, PELI2, EFTUD2, PER1, IL6, XPO6, TGFBR2, TNFRSF10B, UBE2E2, UBE2T, TCF19, TBCE, EGFL6, TICRR, CD40, HAPLN2, OAS1, PWWP2A, PEG10, NAGPA, SYCP1, DCTN6, TRAFD1, SH3YL1, NCKAP1L, MAPK11, NOL7, UBE2R2, DBH, KLHDC3, SMG5, OVOL2, CPNE4, CLK2, PLK2, LAD1, MDFIC, CABP5, MYB, STMN1, TP53BP1, GNA15, MRPL40, KLHL11, CALM1, IER5, COL11A1, SYT11, MYLIP, ERCC2, KBTBD4, NUCB1, PIK3AP1, DUSP10, TSHZ1, ORC5, RTN1, KLF2, KRT13, PRR11, NAB2, KMT5B, DVL2, PSMD8, YIPF7, SERPINB6, ZMYM2, IER2, IRF7, WNT16, SLBP, KLHL28, UBA7, ARPC2, BRI3, ADPRHL1, IL18RAP, LRCH4, SLC14A1, PTPRA, FHL3, ACSL3, RALGDS, CD48, IFI16, PARP9, HMCES, POU2F1, INHA, CHRM3, PTPN7, CD200R1, RAB39B, DRAM2, GPRIN3, COLEC11, BDH1, EZH2, TRIOBP, PSTPIP1, OAS2, ENTPD1, RPL27, PACSIN1, INTS6, SPDEF, PECAM1, LITAF, HNRNPH3, PAQR8, GAB3, TSPOAP1, PEX13, ROBO3, COPS8, CD244, GLRB, PYCR2, ATP5PF, NUDT2, FZD6, BCL3, ERMN, GFOD1, MBOAT1, GGT1, PLRG1, SH2D2A, BCO2, NUP160, DHRS13, FARP2, BSDC1, TMCC2, GDE1, GSTM3, YBX3, KRTCAP2, ASPM, ZFAND6, DNAJC7, MEIG1, FAM50B, FUT7, ATF5, BTBD1, CHD9, POU2F2, DOP1A, TXNDC9, CCR7, GSDME, ZNFX1, TCF7, GMNN, CDK4, NBEAL2, RNF182, AGR2, FMO5, GFM1, SRSF7, SMCO1, TNKS, STAC, CCL4L1, ARFGAP3, CD68, IL18BP, DUT, CLCN2, TSPAN13, SMAGP, PIM1, PRKRA, RNF145, PTPN22, FAH, TTC7B, TUBA1A, SLC4A1AP, TBC1D4, TGM2, TIMM29, VGLL4, ALCAM, RECK, TESK1, SUSD3, SCNN1D, ZHX2, DTX3, SATB1, FHL2, C7orf25, INPP5B, CIAO2A, GIGYF1, UFC1, KIF1A, CD22, PARP12, P2RX4, ESCO2, OPA1, SPAG7, MEGF8, TGM4, SLC37A3, EIF2AK4, PSMB9, PAF1, POLR1H, RASA4, TOP1, MINK1, TBC1D16, ARHGAP30, CEP128, PGM1, CIPC, AZGP1, UBE2C, SESN1, PRDX4, CAMK4, KCNB1, TFPI2, KIF1B, CHIT1, IL16, GINS3, RAN, BAIAP3, AAAS, ICE2, BPIFA1, TRAF1, RRP9, PCLAF, TYK2, ACD, ALOX5AP, KLF5, SSBP4, SLFN12, RUNX1, CD72, SEPHS2, GGA2, IFI44, PTPN1, FCGRT, TNFRSF9, ACCS, C1QA, PXMP2, RAB3A, PRIM1, RINT1, GTF2F2, L1TD1, ALPI, SUN1, ENTPD7, TGFBR1, TMEM37, NHERF1, AP1M1, FBXO27, MAPK8IP3, CNOT11, AKAP12, AVP, CYTIP, CDK6, MTERF2, VNN1, PITPNC1, PRKACB, PGD, POU2AF1, NAXE, CASP3, FZD3, HMGB2, SCO1, MRO, C1orf210, GLT8D1, FADS2, PDE2A, STK10, SYT10, SRA1, SASH3, MBNL3, PTOV1, SSR2, DDAH2, CRLS1, NUP50, ZNF418, ARSA, ZNF566, CITED4, NDUFB6, NCAPH, RBM8A, SAAL1, ARMC3, PCYT1B, MS4A6E, SAMSN1, RNF114, RACGAP1, WFDC5, ZBTB41, SGPP1, MPPE1, ANKRD12, ARPC3, TBCCD1, GPR137B, DNAJB9, MBLAC2, TRIM11, NUP133, NCF4, SIPA1, LCK, CERS6, PET100, ABL1, EXT1, IMPACT, HS3ST3B1, BPIFA2, FBXL6, RPS8, HLA-DQB2, SLC39A4, MAN1C1, PIM2, SLC7A5, PANX1, VIPR1, NAA10, ZYX, ABCF3, PDP2, NFE2L2, STAT1, IRF4, GGT5, HIVEP3, QTMAN, PLXNA2, KLHL6, CXCR3, PTGR2, TTC9C, FJX1, NXPE1, RPP40, STK40, CXCR5, RNF44, CD7, TMC8, COQ5, TECPR2, RPA2, APIP, IPCEF1, RAD17, GDPD5, TNFRSF11B, CLEC1B, PFN2, FIGLA, SQLE, XPR1, NEFL, DCTN3, PTCHD1, ZBTB37, RREB1, DGCR8, MMP12, CENPB, HIKESHI, RBM15, CD160, RSU1, SERPINB9, DCPS, CFI, NXT1, DYRK4, IFITM10, RCN1, VMP1, RUNDC3B, SNIP1, IKBKE, HNRNPLL, NOTCH2, IFIT1, TIE1, PRODH2, HINT1, ASRGL1, PTPRCAP

Column: cir-22-0040_supplementary_tables_s1-s7_suppst1-7.xlsx-Supplementary_Table_S3-Unnamed_99
Caption: Click here for additional data file
Genes (504): MYF6, CREB3L4, MRPS5, MRPL18, ZNF418, S100A10, RAD51AP1, CD226, AMPD1, NDUFAF1, KIF3C, MRPL4, PTPRN, TIGIT, KLHL35, PSMD13, MSRA, ASH1L, PTPRJ, PIP4K2C, TSLIG1, LRWD1, SLC35D2, GMFG, SYT9, G2E3, KRT80, MYLIP, MZB1, RABGAP1L, POGLUT3, AKT2, CCNY, TEX29, CKAP5, SUB1, CLDN12, PIGV, DIPK1A, ATXN1, RASSF2, CIC, SLC4A8, NUP93, CDK2, PURA, CHIT1, FKBP5, ANXA4, SUPT4H1, DNAJA2, GPRASP1, RASA3, ARAP2, HADHB, CFAP45, NUMA1, NSUN2, HERC6, IL18R1, MLEC, S100A6, P2RX7, LYL1, PHTF1, PRR15, USP5, SLC4A2, LCK, IDS, FBXO11, EIF2AK2, STX18, TOM1, MED12L, CXCR6, ARL8B, CAVIN1, IRS2, DDIT3, ARV1, TBC1D5, NIBAN3, SV2B, RANBP9, LY6S, TBCEL, GPATCH1, C2CD3, MPG, BIN2, RUNX3, RTP4, MCAM, AGPAT4, CDYL, CTSV, MSL2, CD9, PTPRA, ADGRG5, CD55, CD180, MRPL57, NRG1, RPS6, IKZF4, TUBB4B, NEIL1, SLC22A4, GLYCTK, ALDOC, GPLD1, SFMBT2, ABCA5, UNC93B1, SH3BP4, GNL3, FNDC3B, RASA4, NFKB2, ALDOA, EHD1, AP2S1, DCAF17, CLPS, H1-2, RSL1D1, NCF1, PHKB, KPNA1, PTGER4, LMTK1, CCNB1IP1, GABARAPL1, RBMS1, ISYNA1, OGDH, GJC2, ELAVL2, COPS5, SPTY2D1, IGFBP4, PINX1, HCK, PIM2, ASL, PRKX, PSMD5, UBL3, MCCC2, SMARCC2, ZNF354A, DPAGT1, VCPKMT, AGO4, AGPAT3, SELE, PIK3R1, IFT25, SEPHS1, CD99L2, SLFNL1, TBL1X, IFRD2, CXCR5, CDC23, WSB2, HSD17B11, SLC38A10, TCEA2, TOX, GOLGA8B, TSPAN13, PGLYRP1, SNRNP25, ARMCX4, GM2A, SCGB1A1, NEK2, MTG1, MTCH1, ITGAX, NDUFA9, IL17RB, LACC1, STRIP2, JHY, PDE3B, FAAH, AGPAT2, ITGAL, JMJD6, KIF11, STIL, KLRG2, ARCN1, KBTBD11, IGF1, NDUFA6, APOBEC3C, CRY2, IFT172, DAO, GFI1, CCR6, FAM20C, KIF9, PSENEN, RETREG2, HSPA1L, FILIP1, MMAB, ANXA2, THAP11, SELENOH, IFIT2, CXCL6, PIP4P2, PHYHD1, GATAD2A, PNPLA7, CGAS, VKORC1, GUSB, SMAP2, SERPINB6, C1orf52, TECR, ABCB9, RBM8A, TP53INP1, H1-0, RGMB, HAUS3, DHCR7, RFX2, BCL2L11, CAPG, ERO1A, KCTD17, SQLE, PARP3, COL27A1, PLCB2, MKKS, EZR, TPX2, ITFG1, MSMO1, CCDC141, ALOX15, SYNE2, RHD, CCNI, PIAS1, TP53TG5, UBC, DZIP1, SLC25A13, TFPI2, POLR3A, TTC3, AQP7, LDLRAD3, CKAP4, PSMC5, IL6ST, PIP4K2A, SCARB2, ANKH, LPAR6, CEP164, AFTPH, ZAP70, CMTM4, CDK7, PEX11A, DDX47, B3GAT3, CMC2, SNCAIP, RTN1, CTPS2, SLC8B1, RELN, N4BP1, SLC7A5, TAF13, MMAA, TLR6, HMBS, TIPIN, DNAJC18, CLEC14A, ZXDB, PRRG2, FOXA2, MTHFR, CD8B, DLD, ERCC2, SF1, KCNT1, RGS1, MAP3K20, EGR3, ASXL1, RPP25, RBM6, CYP2A13, SWAP70, CD58, RAD17, SERPINE2, ERBIN, PLSCR1, PIK3R4, IRF1, SIDT2, MGAT2, SOD2, IKBKB, GPRC5A, EAF1, CWC22, ASB16, IDH2, BHLHE22, AGL, CCDC136, ZKSCAN1, NCBP1, LINGO3, HMGXB3, TMEM63C, RGCC, ACTR3B, ZNF428, NOSTRIN, F9, AGO2, FAM120AOS, CCDC137, P2RX5, DCLRE1A, LITAF, DAB2IP, FASN, RAP2A, SAG, ADRB3, MAN2C1, MYBL1, EMG1, RIC3, MC2R, SUPT5H, ACTN1, PIH1D1, DVL1, POLA2, MPC2, KLHL11, DDX60, GALNT10, DOCK5, ERP44, DPT, PIK3IP1, N4BP2, ACSBG2, ELAC2, TMEM208, SLC45A4, CHST15, TCEAL9, MPP3, IL36R, PIM1, FLRT3, LPGAT1, TBC1D14, VWA3A, CDC27, MBD4, IL2RA, MRPS18B, COX11, LAD1, TSPAN31, MRPS15, BTG1, ENTPD4, TNFAIP3, TLE2, EEF1AKMT1, NFKBIZ, TOP3A, HSD17B3, IRF2, RFC5, NEK7, CDH6, ATP5F1C, ITSN1, PRKG1, TYMP, DSN1, SSTR4, POU2AF1, KLRD1, BMP7, FLI1, CENPP, DRAP1, TCTN2, PRMT6, TAS2R9, KIF5B, GIMAP5, ADAM33, TWIST2, CREG1, ULK2, PDCD1LG2, MPDZ, CORO1B, EPAS1, CREBBP, FRS3, SERPINH1, PCK2, IFITM1, NOBOX, PSAP, ADRB2, VPS52, SLC35F2, LAPTM5, OPTN, MXD1, RAD1, EIF2AK1, HSD17B8, SERPINI1, KCNT2, NCF4, CCR10, TNFSF12, DUSP2, NSMF, MAPRE2, SERPINB1, LGALS9B, SMARCA2, APP, ITGA3, CXCL10, IFI44L, PTEN, ENTREP3, ARHGAP5, PRELID3B, CLCF1, TPRG1L, STARD8, NHSL2, STARD3NL, PJA1, ATG13, SLAMF7, BLK, PTCD3, CCDC32, GOLM1, UBE2V1, TREX1, NFAM1, LAMTOR3, MPHOSPH8, KLHL21, FUCA2, LAT2, CASP7, FAM117B, TRAF1, ERCC8, SYDE1, NCCRP1, FECH, ATP5IF1, NVL, TTYH3, APCDD1, TTC39B, ZDHHC3, P2RX6, PELP1, CD3G, BEST1, SNRPG, MKI67, MRPS34

Column: cir-22-0040_supplementary_tables_s1-s7_suppst1-7.xlsx-Supplementary_Table_S3-Unnamed_100
Caption: Click here for additional data file
Genes (503): SLC15A3, ECHDC3, ASPM, C1QB, WNT11, CCR2, MTHFR, BCKDHB, SPART, TMEM108, IER3, GPR183, RASGRP1, ICA1L, ZDHHC14, ABCC5, PCNX1, NOP2, ADH1C, EML5, MTPAP, NCOA4, RAD51C, FYB1, RNASEH2B, IGFBP7, TMEM37, RBM47, TARS2, RTL10, TTC14, PSTPIP2, WBP2, PDHB, SMC1A, AGRN, RIPK1, TMEM9B, SELENOP, DMBX1, CD28, ZNF589, KIF12, TAGAP, RPL36AL, LAG3, SLC9A8, TRIB2, CDCA3, RHOBTB2, MAST2, CD96, RPL27, SSBP2, NR6A1, SCYL3, PDK1, VIP, DAPK2, TEX30, ANKRD49, ZWINT, ZFPM1, SC5D, EXOSC5, F2RL3, PHLPP2, TIMM9, RGMB, STMN3, LAMC1, EXOC2, RNF13, NFKBIA, MXD3, BLK, SLAMF7, CXCL6, LYSMD2, SLPI, TMEM150C, SYCE2, SLC2A10, MS4A18, ZNF512B, PSMC3IP, PSMB5, DNTT, KLF4, SIT1, IFITM3, AFAP1, IBTK, CCDC68, PENK, ORMDL3, TOMM70, EBI3, ACTR10, CNIH1, POMT1, CERS5, EHHADH, RACGAP1, UBQLN1, SPATA7, DDAH2, FKBP6, PSMB8, PLBD1, LRWD1, SLC27A4, SHF, SLC25A15, GCFC2, ZNF282, THEMIS2, AIFM1, ITIH4, NDUFV1, CANX, IRGM, CHSY1, RASGRP2, GPSM3, MTMR12, TRMT10C, ADAM15, IDH3G, ZC3H15, HAS1, EZH2, MAPK1, KLHL2, SNRPB2, OR1C1, NAT9, NAGK, C6orf132, KCNA4, ANXA11, JDP2, LYZ, CHST12, CCNE1, MAPK12, QRICH1, GPCPD1, RMDN1, SAMHD1, SDCBP, REPIN1, PCCA, BPNT2, CLMB, HACL1, NSMCE1, CDT1, KATNAL2, PIP4K2A, EEA1, CEP55, NAGA, GOT1L1, PARG, RPL6, AFF1, LHPP, PFKM, FAM114A1, IFI27L1, IL21, ABCG1, SVBP, LGALS8, AARS1, SRSF1, MRPL39, NUCB2, CAMK4, ANXA2, STX11, SRCIN1, SNRPC, DTL, PURG, PAPOLG, COMMD6, GEMIN2, KLRG1, KTN1, EIF1B, DAZAP1, INPP5K, GNG10, DCHS1, MYO6, ST3GAL6, PIK3C2A, SUCNR1, RASA3, HCK, ABHD15, CDC26, DMXL2, MAGEA4, CBX7, MYSM1, PHF20, SLAMF1, RAB28, DNAH7, TBX21, TMEM167B, KRT75, NIBAN1, CYB5B, TEX9, BRAP, FCMR, CCRL2, RPAP2, GPRIN1, MFSD6, PNRC1, N4BP1, TNFAIP3, SPCS2, DCBLD1, CLIC5, CCDC106, CD53, HACD2, KIAA0319L, OR10J5, IQCH, PRF1, TYMS, MDN1, C19orf47, MT1E, NCALD, HAUS4, PSMB7, DOCK2, MRPS26, EPC2, CPNE7, GJA10, EIF4EBP2, ACP5, DPY19L1, MLKL, RAB38, SCGN, L3MBTL3, TCN1, AQP10, MYBL2, TLR6, LEF1, CCT6A, TTC3, UTRN, ALG8, NUS1, CDK1, IPO5, EIF3H, USP3, CHCHD10, TAF5, PIK3R3, NT5DC3, ZKSCAN1, SLC66A2, GTF2F2, NLRC5, MDP1, FN1, TIMM13, NECTIN2, FGL1, GABARAPL1, CCDC90B, SMIM20, RNF149, LIMCH1, MED16, GTF3C2, ADGRL1, GOLGA4, CDC25A, CLU, AKAP12, ICAM4, CCNB2, NEUROG3, ENTREP3, CIMAP2, GEMIN4, FBXO2, HSDL2, TMED5, SUB1, E2F2, ITGAL, EREG, MTTP, RBM39, B4GALT1, GPX1, PPFIBP2, INSR, APLP2, OGN, AMIGO1, F2RL2, OXSR1, TRIP6, EVC2, GON7, OGFRL1, HCFC2, MKRN1, MAFG, PCNT, TMEM223, GP2, ACCS, KDM5B, SERPINB9, MPO, RRBP1, DNA2, FCAR, ITPA, GSTM4, PLXDC2, MGAT2, MYO1G, APEX1, MAPT, PRIM1, KLHL18, CD300LF, RILPL2, SMPD2, TRAIP, MAGED2, PEX39, KNTC1, NHEJ1, NUTF2, AKAP13, DDX52, OGFOD3, ATP2B4, RPRD1A, CENPV, RPS11, LARS1, G3BP2, ACSL3, C1orf52, HP, IFT56, KDM7A, SLC43A1, HLA-C, C9orf50, REPS2, GMFG, ZFP36, ANXA1, EHD4, MED12L, RETREG1, IGBP1, SPPL2A, SNX5, BATF, ARMC8, ENTPD5, DENND2A, HOPX, PGF, ADORA3, LCAT, CPT1A, GLUL, CABP7, TMEM33, MFSD8, OR11H1, CCR8, GPC1, ASB17, EPCAM, FAR1, FCGRT, RALGPS1, THBS1, HMGN3, UBQLN4, TMEM71, FAM162A, PSME2, NAV1, PCED1A, IRF9, ONECUT2, IRF4, SETD7, GPRASP1, FTSJ3, CFAP20DC, TRAP1, CMTM7, MAPDA, ZFP36L2, ZFYVE9, BIRC3, MORN2, SPATC1L, HMGCR, ARHGEF12, HOXA3, OAT, ADH5, PHACTR1, MYOM2, C4orf46, INCENP, KXD1, ZNF329, IL1R1, COA3, RPN1, SEPSECS, SYN2, SORBS3, TFRC, FOXM1, IFIT2, TMEM63A, KCTD9, ZNF398, NDUFS8, STX17, IFIH1, RNF44, TNRC6C, TNIP3, SLC12A7, ULK2, FAM199X, TMEM151B, CAMK2N1, NDRG1, NPRL2, SMTN, PIWIL2, PPARG, PPARGC1B, RBIS, EIF2AK4, GTSE1, STAP1, THY1, IFIT1B, MNS1, RPS6KA1, SSRP1, ZEB2, TUBGCP2, WDR54, IGF1R, KNSTRN, PRDX6, CISH, GNG2, HDAC5, MYOC, ILDR1, UBE2N, SWAP70, CYB561A3, GIGYF2, SEC61B, GPR15, STX6, EIF1AY, NUDT9, APPBP2, EME1, RLF, GNA12, IARS2, TSPAN9, CTTN, SRGN, ZIM3
